Paper: PMC10078029 (part 1 of 2)
Gene lists read by software from the paper's tables and supplementary files (Rummagene). Names were converted to human gene symbols, whatever the organism studied; row order is not kept.

Column: 41467_2023_37425_MOESM10_ESM.xlsx-Fig_4e-g-Data_-_4f_Healthy; 41467_2023_37425_MOESM10_ESM.xlsx-Fig_4e-g-Data_-_4f_Moderate; 41467_2023_37425_MOESM10_ESM.xlsx-Fig_4e-g-Data_-_4f_Severe; 41467_2023_37425_MOESM10_ESM.xlsx-Fig_4e-g-Data_4g-Healthy; 41467_2023_37425_MOESM10_ESM.xlsx-Fig_4e-g-Data_4g-Moderate; and 1 more
Genes (12): MX2, CXCL10, IL10, IL6, TNF, CXCL3, CCR2, CXCL8, IL1B, ISG15, IFI27, ISG20

Column: 41467_2023_37425_MOESM8_ESM.xlsx-Human_markers-Unnamed_0
Caption: one-to-one orthologs and shared the same gene name between GRCh38 and Mmul10 (Supplementary Data **6**)  Supplementary Data 6
Genes (429): CENPA, CYB5A, RPS4X, ABHD5, HLA-DRA, GSTK1, SMAP2, CD9, TNFAIP3, BIRC5, NACA, HERC5, RHOG, ITGA4, CPVL, PPIC, RPL7, CENPM, LGALS3BP, RNASEH2A, CNPY3, SRGN, PCLAF, ANP32E, TYMS, USP1, PRC1, RPL29, CDA, RANBP1, PHLDA3, VAMP5, CCNA2, CXCL5, PLAAT3, ADGRE2, CD48, VIM, RNASE2, GIMAP4, SMC2, RPS7, MCM7, TKT, GGH, NR4A1, CST3, FCGR2B, NUSAP1, COXFA4L3, PLAC8, CARHSP1, RPS11, CYP27A1, CD300E, AKR1C2, HBB, EMP3, PRDX1, MTHFD2, ICAM3, MGST3, TPX2, TOP2A, HMGB2, ALDH2, TUBB4B, CKAP2, VMP1, MYO1G, PHF19, CCL18, H2AZ2, TK1, MXD1, TRPM2, NCAPG, CLEC4E, KNL1, LDHA, SELL, S100A4, PTPRC, THBS1, TMEM176B, HSPA1A, HMMR, CSF3R, NUP214, TNFRSF1B, NUCKS1, IFITM2, IER2, DHFR, HP1BP3, RAD21, CTSS, CENPW, PKMYT1, SLC25A6, PLA2G7, RPL18A, IDH2, CLEC7A, HLA-DRB5, IFI27, GIMAP1, RPL13, FYB1, GIMAP7, EZH2, MARCO, SERP1, APIP, DDB2, PTTG1, CPM, HCST, ASGR2, SERPING1, NFKBIA, PSMB10, RPS9, LY6E, LST1, LILRA2, RPL24, DUSP2, HMGB1, MT-CYB, MND1, SCGB3A1, C1QA, RRM2, SELENOP, CCDC34, LILRA5, LYZ, FOS, ASF1B, AQP3, NUCB2, ARHGAP45, PDLIM1, TALDO1, EMP1, MZT1, FGL2, IL1R2, TXN, MS4A6A, ZFP36, MTSS1, AGTRAP, FCN1, S100A8, RAD51AP1, SMCHD1, RPA3, RPL18, PLEK, FEN1, H1-2, ZFP36L1, RND3, ALCAM, RMDN3, PTPRE, ANP32B, UBB, ZNF467, RCSD1, UBE2C, LGMN, NASP, PEBP1, NUF2, NUDT16, USP15, PLK1, WAS, NR4A2, SERPINB1, FOLR2, CFP, BTG3, TUBA1C, CPPED1, TMEM106C, LMNB1, GABARAP, THBD, TACC3, LDHB, RBBP7, RBP4, RNF141, SPP1, PRKCB, KIF22, KPNA2, TREM1, F13A1, SIVA1, RNASE1, RAC2, STK17B, FAM111A, RPL6, ABCG1, PSIP1, NAP1L1, HYI, MGST1, RPS2, GBP2, FLT3, TROAP, IER3, PGLS, GMFG, CDK1, FN1, AKR1C3, LTB4R, RHEB, MTARC1, LAMTOR4, FABP4, HPGD, HMGN2, RPL35A, ZWINT, LSM5, PTP4A2, ACOT7, NUDT1, KLF6, UBE2S, MME, CALHM6, CKS1B, PLTP, IL10RA, MZT2B, GLDN, CASP4, ARHGDIB, SAA1, PHC2, CSF1R, NCF1, PHGDH, HMGN1, APOC1, CHST15, PMP22, CLSPN, CDKN3, CCL3, RPL34, ANLN, RNASE6, AURKB, MLPH, ISG20, CCL4, CD1D, CD52, RILPL2, SH3BGRL3, DDIT4, CXCL2, DNMT1, FABP3, COTL1, PRELID1, RASSF2, CD14, EGR1, TUBA1B, NAMPT, CDC20, FOSB, H2AZ1, MCEMP1, C1QC, RPS24, DTYMK, S100A12, PPARG, CCNB1, SULT1A1, RAB5IF, C19orf38, GCHFR, HLA-DRB1, TLN1, HADH, HLA-DQB1, CTSB, RPS26, HCLS1, PSTPIP1, CD74, LGALS3, RGS1, FBP1, KIF20B, CENPU, FES, SPTLC2, IFITM1, APOBEC3A, CTSC, H2AX, G0S2, TNFSF13B, NLRP3, LSP1, RPL32, FHL1, CES1, PLAAT4, LRRK2, POU2F2, RRM1, RAN, FPR1, LILRA1, S100A13, PPP1CC, VSIR, DUT, C1QB, CENPF, MAD2L1, MEF2C, NUPR1, LIMD2, S100A9, SH3KBP1, RIPOR2, PCBP1, HMGB3, H4C3, CMC2, FPR3, DCK, HLA-A, CXCR4, MAFB, CDT1, RBP7, CHD1, NAIP, SAT1, RPS8, DAZAP2, LILRB1, TREM2, AREG, SFTPC, IFITM3, CORO1A, PSME2, MNDA, ADAMTS2, GTSE1, LRRC25, SAP30, PREX1, INHBA, CDKN1A, LSM4, FGR, ATAD2, CENPK, CCDC69, MCM5, JUN, SCD, MPEG1, STAT1, METTL9, ASGR1, SMC4, BCL3, GPR183, TNFSF10, SAC3D1, GDF15, NDC80, CCNB2, RGS21, PLP2, AOAH, CD55, ADM, UBE2T, GPSM3, SKA2, PCNA, MYO1F, AIF1, CSTA, RNF144B, ASPM, STMN1, TYMP, LILRB2, LGALS1, BUB3, TSEN34, RPL19, PCOLCE2, GAPDH, ARRB2, TUBB, ALOX5AP, GPD1, MKI67, H3-3A, HLA-DQA1, SERPINA1, DUSP11, CD93, EEF1D, LCP1

Column: 41467_2023_37425_MOESM8_ESM.xlsx-Human_markers-gene
Caption: one-to-one orthologs and shared the same gene name between GRCh38 and Mmul10 (Supplementary Data **6**)  Supplementary Data 6
Genes (465): FPR1, PHGDH, CCNA2, RPL6, RPA3, TXN, HNRNPA1, PNRC1, RRM1, SERPING1, TLN1, ACOT7, GABARAP, PSMB9, IER2, ADAMTS2, IFITM3, SOCS3, USP15, TPX2, MXD1, AREG, IL10RA, TMEM106C, G0S2, CENPW, PDLIM1, ALDH2, EREG, HERC5, EGR1, VSIR, RHOG, STAT1, RPL24, AKR1C3, UBB, RPS26, APIP, AP1S2, LGALS1, LGALS3BP, PLEK, ASF1B, PRELID1, BTG1, MGST1, TMPO, TUBB, H2AX, SH3BGRL3, RHEB, MGST3, NACA, HADH, BUB3, H3-3A, FABP3, SH3KBP1, CST3, RNASE1, ITGA4, GIMAP1, MME, PCNA, LIMD2, CD1D, RPL32, RNASE6, AURKB, MTSS1, BLVRB, CARHSP1, RPL18, SELL, RIPOR2, HLA-DRA, GLIPR1, MCM5, SCD, MZT2B, LMNB1, RAD51AP1, LILRA2, RANBP1, IL1R2, RPS11, CTSC, AIF1, HLA-DRB1, SAMSN1, DUSP1, ARL6IP1, SOD2, C19orf38, RPL19, H2AZ2, CENPM, ZFP36, FCGR2B, CD52, PTTG1, CDK1, RASSF2, SCGB3A1, HLA-DQA1, RILPL2, DEK, HMGB1, RPS24, IFI27, ARRB2, ICAM3, ARHGDIB, SAT1, HLA-DQB1, HLA-A, PRDX1, CXCL5, CYB5A, UBE2C, VAMP5, NCF1, LTB4R, UBE2S, NUDT16, S100A12, SAA1, PPARG, PSMB10, NUP214, C1QA, CCNB1, RNF144B, PLP2, RGS2, ASGR1, RPL34, MZT1, TMIGD3, ASGR2, PHF19, LILRA1, PLTP, DCK, BCL3, CPM, RGS1, TOP2A, APOC1, CEBPD, PLAAT4, PTP4A2, PCOLCE2, CALM3, CCDC34, FN1, PPP1CC, ANP32E, MND1, NINJ1, AOAH, PEBP1, IDH2, MT-CYB, LST1, DHFR, FKBP5, USP1, JUNB, SIVA1, RPS8, NAIP, RPL18A, CNPY3, SELENOP, ADGRE2, HPGD, EMP3, FES, KLF6, MLPH, CLSPN, RBP7, NCAPG, CD93, SLC2A3, HMMR, LCP1, PLK1, CALM2, CD74, SAP30, WAS, RNASEH2A, GAPDH, F13A1, LY6E, RPS27L, CKAP2, CDA, APOBEC3A, TRAPPC5, RPL13, MARCO, TMT1A, THBS1, KNL1, RPL29, CSTA, TKT, TYMP, CTSS, PPIC, RPS2, GMFG, RPS6, TIMP1, PCBP1, RMDN3, PKMYT1, RCSD1, HP1BP3, SFTPC, SERP1, SULT1A1, PHLDA3, KPNA2, HMGB3, LSP1, CD48, ABHD5, ZFP36L2, CHST15, CCDC69, CCL18, CLEC7A, S100A13, DAZAP2, POU2F2, TNFSF10, FOLR2, H2AZ1, LILRB2, GGH, FOSB, HCLS1, GBP2, ATAD2, FGL2, KIF20B, H1-2, ZFP36L1, FGR, LILRB1, TUBA1C, SPTLC2, NR4A1, EZH2, LRRC25, AGTRAP, CFP, FAM111A, DUSP2, SLC25A6, IFITM2, MT2A, FYB1, CYBB, NUCB2, CMC2, VIM, AQP3, CCL4, VMP1, NUDT1, HLA-DRB5, CENPU, TNFRSF1B, PLA2G7, CYP27A1, GPSM3, RBP4, FHL1, TNFAIP3, SAC3D1, ANP32B, MEF2C, DDIT4, RPS4X, FOS, MYO1G, RPL35A, H4C3, GDF15, FLT3, SMC4, LDHA, ADM, NASP, MAD2L1, GPR183, NUPR1, CPPED1, STMN1, C1QC, SMC2, GPD1, SERPINB1, BIRC5, TSEN34, DNMT1, PRC1, ZNF467, LSM5, NFKBIA, CXCL2, MNDA, RAC2, ALCAM, ZWINT, CSF1R, LYZ, NR4A2, DTYMK, CKS1B, ANLN, TREM2, IER3, NAP1L1, CXCR4, STK17B, PLAC8, EEF1D, LRRK2, SMCHD1, VCAN, ARHGAP45, PLAAT3, STAB1, HIF1A, LDHB, RRM2, HMGN2, HMGN1, RAB5IF, BTG3, MTHFD2, LILRA5, CES1, NUSAP1, PTMA, PGLS, RND3, PMP22, PSME2, DDB2, CD14, C5AR1, NUF2, PHC2, CORO1A, CLEC4E, LGMN, GTSE1, CASP4, GIMAP4, GLDN, ITGB2, INHBA, RAN, CCNB2, CDC20, TACC3, PRKCB, CCL3, GIMAP7, RBBP7, DUT, CHD1, HBB, RNASE2, CSF3R, RPL7, RAD21, CTSB, LAMTOR4, FPR3, TYMS, CALHM6, TMEM176B, PSTPIP1, TUBB4B, MPEG1, IFITM1, JUN, LSM4, CXCL8, FABP4, CDT1, GCHFR, CDKN1A, PREX1, NAMPT, MS4A6A, PCLAF, MYO1F, NRM, FEN1, CENPF, RPS9, CKS2, NLRP3, SMAP2, CDKN3, TROAP, C1QB, CD9, MCEMP1, MAFB, CENPK, AKR1C2, SERPINA1, TNFSF13B, CD300E, PSIP1, UBE2T, HMGB2, FBP1, METTL9, CD55, MKI67, COXFA4L3, TUBA1B, RNF141, SRGN, ASPM, CENPA, SPP1, S100A8, TK1, NDC80, S100A4, ALOX5AP, NUCKS1, HYI, SKA2, HSPA1A, ISG20, KIF22, PTPRE, ABCG1, TALDO1, LGALS3, FCN1, PTPRC, MCM7, EMP1, S100A9, CPVL, HCST, GSTK1, RPS7, COTL1, TREM1

Column: 41467_2023_37425_MOESM8_ESM.xlsx-Rhesus_markers-Unnamed_0
Caption: one-to-one orthologs and shared the same gene name between GRCh38 and Mmul10 (Supplementary Data **6**)  Supplementary Data 6
Genes (637): LST1, CD47, BANP, THBS1, LSM6, VAMP8, GDF15, LYL1, SLAMF9, ACER3, NR4A2, HECA, ARF6, IKZF1, IFI16, MAP1LC3A, RMDN3, ANTXR2, CTSA, ZNF706, CD1C, TBC1D4, MYDGF, CD53, TNNI2, PILRB, HCST, RARRES1, JUN, GSN, METTL21A, GRN, HSPB1, ABHD5, CRIP1, MMP19, SLC6A6, GNG2, FAU, ARL4C, PLAU, OTULINL, S100A8, MAPKAPK3, ARHGEF28, PTPRCAP, ID2, COLEC12, SH3BGRL3, NOCT, C2, RPLP1, LILRA4, MARCKS, THBD, ATOX1, ENO3, NCEH1, TP53I13, TAMALIN, LILRA3, SESN3, DBNL, M6PR, ITGAX, CD300LF, ITM2C, SHTN1, RAP1B, APOC1, LGALS3, LRPAP1, DYNLL1, MX2, OSBPL11, MNDA, CMAS, ANXA4, CREM, NACA, ACTN1, APP, LIMD2, SERPINE1, GRK6, PSME2, GCNT1, GPNMB, TGFBR1, HMOX2, LYAR, DDRGK1, UPP1, CHIT1, PLP2, C1QC, GALNT12, EZR, RNASE2, PTPRJ, RTF1, ATP2B1, VCAN, GLA, S100A9, CCL5, PKIB, LTB, NPC2, IGSF8, PPARG, RPS13, TNIP1, CLEC4E, SWAP70, CYP27A1, GPR34, AOAH, CHI3L1, TREX1, MGST1, TBC1D9, ZDHHC3, TECR, APIP, AHR, DNAJB1, FOLR2, ATP2B4, CLEC5A, GABARAPL2, FCGR2B, PMP22, CD84, CREBRF, NFKB1, PDGFB, RAB11FIP1, IL7R, GSTO1, RPL34, EVI2B, VSIG4, BEX3, KRAS, DPYSL2, CFD, EMP1, VEGFB, TUT7, CTSH, SMC6, DES, ABCA6, BLOC1S6, C1QB, MTSS2, ITGB1, NRG1, RILPL2, TMEM120A, CD36, GYPC, SLC25A5, TRPV2, MARCO, CLEC4A, SUB1, MAP4K2, SERPINB1, ADAM8, TOB1, APOBEC3B, RAB24, S100A10, CD37, LIMCH1, SLC29A1, DUSP2, LRRC25, ECHDC1, PTGS2, TXNDC17, HBA1, UPF3A, APOC2, SERPINB10, AIF1, MID1IP1, TLR4, TFPI2, IRF2BP2, HBP1, SLC44A2, SGPL1, CD52, RTN3, BCL3, IFI27, FFAR4, TOMM5, OSM, CBX6, ADA, TCF4, ARL5B, TBC1D10C, OASL, SYN1, NAMPT, IL1B, RETN, ADGRE5, TXN, TMEM121, ARL6IP1, GCC2, RNASET2, BSG, CORO1A, PRKAR2B, LAT2, UBB, PTX3, TSPAN33, PLEK, RAB13, CITED2, GMFG, DNAJA1, CD300C, SELENOP, PDE4B, PAG1, ID3, BAZ2A, CACNB4, PER1, PROS1, GNB2, ATF3, REEP5, ARHGAP30, PLD4, TIMP1, ACSL1, IL13RA1, IL10RA, DBNDD2, FABP4, SELENOS, CD300H, GPX1, DUSP1, SPATA13, PIP4K2A, DENND4A, TRPM2, LY75, GMCL1, CALM3, NFKBIA, MMP9, CASP12, PILRA, CCL4L1, HERPUD1, RNF213, MTHFD1L, ADAMDEC1, ADAM10, RGS1, VAPA, INPP4A, CCNI, TMEM150B, CPM, GCA, MT1X, DNASE2B, ALOX5AP, MOCOS, C3, PSTPIP1, UPK3A, CSF1R, GNG10, ALDH9A1, RGS10, GLUL, GPX4, HDDC2, AKAP9, IFI6, MX1, CD177, ODAD3, ITGB2, RTN4, IER2, RPL11, VEGFA, DST, ITGA4, PECAM1, RASSF5, APOBEC3A, ITGA6, PTTG1IP, MAP4K4, SGMS1, MPHOSPH6, PLAC8, RHOB, RXRA, TNFSF13, STK17A, CD74, LILRA1, GPR65, RNASE6, TMEM14A, NR4A1, MARCKSL1, LHFPL2, SATB1, NRARP, JAML, CHCHD6, IL1R1, IL6R, CSTA, CPD, CD163, DOCK5, C5AR1, RGS2, OLFML3, UBXN1, HMOX1, MPC2, TMEM176B, PSMA6, LRP1, PLBD1, TSC22D3, CYBRD1, LTA4H, LY6D, TYROBP, BTG1, LTB4R, METRNL, SELENOW, HSPH1, HEXB, LILRA2, PXDC1, WARS1, ATP6V1F, BCL2A1, PTPN6, IFNGR2, SDC2, TRMT112, ATG3, PTGDS, QSOX1, PTPN1, ABI3, MRC1, LIMS1, AP2S1, CLEC12A, LTC4S, TCEAL9, CTSL, NINJ1, SUN2, CD68, S100A4, KCTD12, JUNB, FUCA1, CIMAP1B, MALT1, LYN, OLR1, CDKN1B, CD4, ARRDC2, GUK1, CSF3R, GADD45B, DAB2, COTL1, CD1A, AREG, NIBAN1, CDKN2D, FYB1, IDO1, PIM3, ZBTB7A, MGST3, LITAF, PTPRE, VWA8, CD83, GAPDH, EREG, RAMP2, TMSB4X, LRRFIP2, HS3ST1, TMEM140, ARID5B, RPS24, ALCAM, DUSP6, AGTRAP, SH2B2, BCL2L11, DUSP5, FMNL1, C1QBP, RESF1, SREBF2, RHOF, CALM2, NDUFC2, ABCG1, MT2A, RPL10, FHL1, PITPNA, SGK1, IL17D, FAM89A, NDRG2, EMP3, TCIRG1, STK17B, CLIC4, YPEL5, RIN2, SIGLEC12, OTUD1, NUPR1, DNASE2, CYTH4, MRPS15, IRS2, SPNS1, SOD2, FUOM, PSME1, KLF13, IL1RN, HSPE1, HMGA1, S100P, CD81, NOP10, GUCY1B1, CDKN1C, EHD1, SLC7A7, RRAS, RNASEK, JARID2, KCNA3, EIF4A2, TCF7L2, TLE3, TLN1, RPL37, PKN1, PPIF, IRF2BPL, WIPF1, INSIG1, IRF1, BACH1, SAMD9, SEPTIN11, NME2, RGS21, FAM107B, NRP2, LBHD2, IQGAP2, CTSC, NR4A3, TCEAL8, ITGAL, CCL15, CCDC69, VPS29, WDR11, CCL7, VMP1, SERPINB2, RPS4X, XYLT1, HIF1A, SPHK1, NUDT5, CD55, RIPOR2, PSMA7, ACAA1, NUCKS1, FDX1, C1QA, STAB1, KLF2, NFKBIZ, MCM7, FCGR2A, SLC16A3, COX7A1, CD63, CREB5, TPM4, WTAP, NDRG1, PSMB5, MYADM, PDLIM1, RPL5, RBP4, H1-10, IL1A, AGPAT2, CETP, ATF4, CIRBP, REX1BD, CYFIP2, GNG11, IFIT3, CISD3, SPN, RPS15A, ARF5, AHNAK, FOSB, LPL, HCK, EML4, WASF2, ETHE1, NRIP1, SEPHS2, SMIM30, ADI1, LGMN, ABRACL, ACOD1, ASAH1, PHLDA3, ECM1, ADORA2B, RPS12, PRMT9, JAK1, CLEC2B, CD101, TUBA1A, PFDN2, KDM6B, APOC4, MCEMP1, CFP, CEACAM3, RAC2, RBPJ, FN1, CAMP, BHLHE41, TREM2, TGFBI, PADI2, PRKCB, ARPC3, ZFP36L1, SLC1A6, RNASE4, ITPK1, SP110, IGSF6, DBI, ALDH2, TNFRSF1B, UBC, PLAAT3, U2AF1, BLOC1S1, SLC2A3, PDCD4, PLVAP, CKLF, PRAP1, HES4, CDA, PID1, SEC14L1, SLCO2B1, TMEM176A, MN1, CCR1, SLC1A5, PRDX5, DDIT4, EIF4E3, ISG20, GAS6, TENT5A, ZNF331, CDH1, PLA2G15, FABP5, IFI30, SIK1, RB1, ATP13A3, PRDX1, EVI2A, SRGN, CEBPD, TREM1, GRK2, RALGDS, CDKN1A, ELL2, ORC6

Column: 41467_2023_37425_MOESM8_ESM.xlsx-Rhesus_markers-gene
Caption: one-to-one orthologs and shared the same gene name between GRCh38 and Mmul10 (Supplementary Data **6**)  Supplementary Data 6
Genes (725): RARRES1, TLR2, MCEMP1, SLC1A5, CDA, CCNI, CD63, APOC1, ITM2C, TCEAL9, PSMA6, C5AR1, RTN4, ACP5, WTAP, MTSS2, ARL5B, PTPN1, LY75, DPYSL2, ARID5B, ECM1, NDRG1, KDM6B, MXD4, GDF15, CPVL, SAMD9, CD300H, SOD2, S100A8, LRPAP1, KRAS, BAZ2A, CLIC4, IFI16, CD101, SPHK1, RNASET2, SPATA13, TP53I13, LIMD2, PLD3, LAT2, TCF7L2, IL1A, LITAF, MYADM, MAP4K2, MAP4K4, FABP4, PADI2, RPS4X, PER1, RILPL2, TMEM176A, FHL1, CDKN1C, PIM3, GPX4, PELI1, NOCT, LGALS3, RB1, CD300C, RPS24, POU2F2, IRF2BPL, MTHFD2, LILRA3, CD86, BID, SLC2A3, RSRP1, FCGR2A, DNASE2, IL1RN, ZNF703, DYNLL1, PTPRJ, NDRG2, CORO1A, NRIP1, IFI27, PIK3AP1, APOE, MMP9, AKAP9, RNASEK, CMAS, NIBAN1, UBB, HS3ST1, CETP, MX1, VMO1, ZFP36, SERPINB1, IL17D, MAP1LC3A, CCL4L1, MYO1G, PLA2G15, PLD4, UBXN1, RAB13, STK17A, SESN3, RAC2, CDKN1A, CCL7, NR4A3, PRMT9, IFNGR2, CLEC12A, AP2S1, AIF1, TENT5A, NUCKS1, VAPA, HECA, SMAP2, PLBD1, TPM4, CD4, ARL4C, ADGRE5, GPNMB, PILRB, CD83, OTULINL, TSC22D3, UPK3A, PLAAT4, APOBEC3B, LYAR, CEBPD, GADD45B, BSG, PTX3, SLC25A5, CHIT1, CYP27A1, PHLDA3, NRP2, DNAJB1, MRPS15, KCNA3, HES4, ITPK1, PTGDS, RGS2, JUN, CARD16, ENO3, SLC6A6, ANKRD9, AREG, CSTA, MTHFD1L, REEP5, SLC16A3, S100A9, RNASE2, ARPC3, LBHD2, TGFBR1, PLAAT3, CD81, SIK1, SERPINB9, UBC, MID1IP1, CASP12, STK17B, ITGA6, PPP1CB, JAK1, PRKAR2B, HMOX1, DUSP6, CLEC4E, TNFSF13, GSTO1, WAS, CD1A, ITGAL, BTG1, PFN1, RBP4, BCL3, EVI2B, TUT7, ARHGAP30, ZFP36L1, RHOB, CTSH, SELENOS, PRDX1, XYLT1, DAB2, MARCKSL1, GLUL, ICAM3, TMSB4X, NUDT5, KLF13, AHNAK, CD300LF, PSME1, IL7R, PRAP1, TGFBI, VEGFB, MT2A, CTSS, FAM110A, RPL34, CBX6, IGFLR1, MCM7, SIGLEC12, NRG1, CD68, ARRDC2, IDO1, EVI2A, GPX1, CYRIA, DENND4A, IRF2BP2, CSF1R, C1QB, ARHGAP18, MEF2C, CD1C, NAMPT, CFD, RAB24, RNF145, TMEM120A, TMEM14A, ECHDC1, EREG, VWA8, CD47, ARF6, ADI1, PSME2, PSMB5, SREBF2, CRIP1, PNRC1, THBD, IRS2, TLR4, TCIRG1, LRRFIP2, MAFB, ACTN1, GSN, ARL6IP1, SLC1A6, CD163, LY6D, EIF3F, DUSP1, LYL1, CKLF, ACOD1, ZBTB7A, CD84, LTB4R, LHFPL2, PIP4K2A, RPS13, IL1R1, ABI3, GNB2, CIRBP, FABP5, RPL37, RPLP1, SPNS1, GYPC, TMEM150B, NCEH1, AHR, PID1, NACA, TBC1D9, ABHD5, QSOX1, SLC7A7, CLEC5A, LILRA4, CIMAP1B, METRNL, ARHGEF28, SARAF, MEGF9, CAMP, COLEC12, PSMB10, H2AZ1, CTSC, FDX1, FN1, MPHOSPH6, TUBA1A, PTPRCAP, CST3, RAMP2, CALM3, MOCOS, PLVAP, APIP, VPS29, MOB1A, IFI6, INSIG1, HDDC2, OSBPL11, H1-10, PSMB9, CFP, FOLR2, MX2, JAML, ITGAX, GRN, OTUD1, IGSF8, GPR183, DDIT4, TREM2, OSM, BHLHE41, RMDN3, GPR34, GPR65, CPD, KCTD12, DEDD2, CTSL, CSF3R, HMGA1, GMFG, TFPI2, COX7A1, SMIM30, ADORA2B, RTN3, YPEL5, IL10RA, PTGS2, LYN, DBNL, DDRGK1, SERPINB2, SCN1B, SDC2, THBS1, FFAR4, CDKN2D, PFDN2, GAS6, LGMN, CEACAM3, FMNL1, ATF4, CREBRF, HERPUD1, PDE4B, OLR1, UPP1, SLAMF9, SRI, MPC2, PSTPIP1, PKN1, GNG11, CYTH4, PECAM1, SWAP70, TXNDC17, HIF1A, DST, GAPDH, MGST1, FCER1G, CD93, TMEM176B, RHOF, IFI30, CCDC69, RXRA, MT1X, MS4A7, PLP2, TRPV2, MN1, DUSP5, ABCG1, LFNG, LRRC25, LMNA, RHOG, HCK, RGS1, NFKBIA, IER2, SERPINE1, PPARG, ASAH1, CTSA, RIPOR2, CACNB4, PDCD4, WARS1, TAMALIN, IGSF6, BCL2L11, NINJ1, CALM2, LILRA1, STX11, GRK2, CD74, CLEC4A, SELENOW, IL1B, SATB1, UBE2B, S100A4, MALT1, LRP1, JARID2, ARF5, TIMP1, FYB1, RTF1, RESF1, CCR1, CYBRD1, SPN, MNDA, C2, AOAH, PTPN6, NME2, RIN2, TNIP1, BLOC1S1, HSPB1, CD177, LSP1, NPC2, RAP1B, FOSB, LPL, ADA, SP110, SH3BGRL3, ALCAM, LSM6, IFIT3, LTB, GRK6, ADAM10, CYTIP, DNAJA1, MARCKS, ATG3, RASGRP2, PLAU, PTMS, ABRACL, MT1M, GNG2, SERP1, HSPH1, WIPF1, CREB5, NR4A2, RNASE4, S100A10, PLAC8, AZU1, HBA1, NUPR1, COTL1, BANP, LILRA2, DBNDD2, RPL10, EIF4A2, SRGN, PILRA, CD53, AGTRAP, RNF149, LTC4S, GNG10, GUCY1B1, PITPNA, INPP4A, RGS10, SMC6, PTTG1IP, APOC2, EZR, TNFAIP2, MMP19, JUNB, SLCO2B1, PDGFB, TNFRSF1B, ITGB2, SYN1, APOC4, APP, IKZF1, ACER3, ATP13A3, CHCHD6, FGR, FAM89A, NR4A1, DNASE2B, TNNI2, EHD1, TCEAL8, DES, GUK1, BEX3, C3, RNASE6, SEC14L1, PTPRE, PRDX5, KLF2, ADAM8, CASP4, HBP1, LST1, LILRB1, FGL2, REX1BD, NFKB1, GABARAPL2, SERPINB10, HCST, CDKN1B, C1QA, PKIB, RAB11FIP1, SGMS1, ITM2B, DUSP2, SEPHS2, GALNT12, TREM1, NRARP, GLA, OXSR1, RNF213, STAB1, METTL21A, RPS15A, HMOX2, PMP22, MRC1, CCL15, ATP6V1F, GCA, CREM, TNFAIP3, IRF1, ZNF331, CD48, DOCK5, TLE3, TYROBP, BIN1, RALGDS, HEXB, S100P, ATP2B1, VAMP8, ZNF706, SEPTIN11, PRKCB, MAPRE2, UPF3A, NOTCH2, RRAS, RALA, FAM107B, OLFML3, HSPE1, CDH1, BLOC1S6, CPM, MTSS1, MAPKAPK3, EML4, SGPL1, FUCA1, ITGB1, ABCA6, VEGFA, TREX1, ETS2, EIF4E3, DBI, ATP2B4, SGK1, CD36, ID2, MYDGF, TBC1D10C, VSIG4, FAU, CISD3, FCGR2B, CYFIP2, LIMS1, CX3CR1, MGST3, PSMB8, CCL5, IL6R, CMTM6, ODAD3, ATOX1, NOP10, TSPAN33, PXDC1, CITED2, PAG1, SUN2, SLC44A2, EMP3, VMP1, CD37, LIMCH1, BIRC3, GCC2, SLC29A1, ALDH2, IQGAP2, ID3, ALDH9A1, GNA13, NDUFC2, RGCC, TMEM140, PLEK, IL13RA1, BCL2A1, TXN, LTA4H, OASL, RPS12, RPL11, SELENOP, MARCO, VCAN, SH2B2, TLN1, RETN, TUBA1B, NFKBIZ, HMGN3, ELL2, ANXA4, TCF4, AGPAT2, TOMM5, TNFSF13B, PROS1, SHTN1, U2AF1, APOBEC3A, TOB1, C1QBP, ACAA1, ISG20, ORC6, GCNT1, SUB1, ALOX5AP, TBC1D4, PLXDC2, PPIF, TECR, BACH1, PDLIM1, EMP1, C1QC, RPL5, CHI3L1, TMEM121, CLEC2B, RASSF5, WASF2, IFI27L2, ADAMDEC1, CD52, ITGA4, ANTXR2, TRMT112, M6PR, ETHE1, PLXNB2, CD55, ATF3, ACSL1, TNF, ZDHHC3, GMCL1, PSMA7, FUOM, RBPJ

Column: 41467_2023_37425_MOESM8_ESM.xlsx-Markers1-1ortholog_sameGeneName-FABP4hi
Caption: one-to-one orthologs and shared the same gene name between GRCh38 and Mmul10 (Supplementary Data **6**)  Supplementary Data 6
Genes (47): PDLIM1, CD52, ACOT7, PRDX1, AQP3, MME, C1QB, FN1, MCEMP1, RND3, FABP3, CYP27A1, RBP4, GCHFR, PPARG, CYB5A, FHL1, UBB, ALOX5AP, INHBA, PHLDA3, MARCO, SCD, GLDN, MGST3, PPIC, C1QC, ABCG1, IFI27, CCL18, SERPINA1, CD74, LGALS3BP, APIP, ABHD5, CD9, TREM1, PCOLCE2, LGALS3, SERPING1, RMDN3, MLPH, CTSC, S100A13, FABP4, HPGD, APOC1

Column: 41467_2023_37425_MOESM8_ESM.xlsx-Markers1-1ortholog_sameGeneName-SPP1hi
Caption: one-to-one orthologs and shared the same gene name between GRCh38 and Mmul10 (Supplementary Data **6**)  Supplementary Data 6
Genes (36): AREG, ALCAM, RNASE1, GPR183, TNFAIP3, SPP1, CDKN1A, JUN, DUSP2, EGR1, NR4A2, CPM, PLTP, F13A1, RNASE6, FOSB, CSF1R, ZFP36L1, TREM2, LGMN, FOLR2, CTSB, CD14, CXCR4, ZFP36, PLA2G7, RGS1, IER3, PMP22, KLF6, EMP3, FOS, NR4A1, FPR3, NFKBIA, MAFB

Column: 41467_2023_37425_MOESM8_ESM.xlsx-Markers1-1ortholog_sameGeneName-FCN1hi
Caption: one-to-one orthologs and shared the same gene name between GRCh38 and Mmul10 (Supplementary Data **6**)  Supplementary Data 6
Genes (138): LSP1, SAT1, SMCHD1, RASSF2, SH3KBP1, PTPRC, PTP4A2, TNFRSF1B, RAC2, USP15, CTSS, RPS9, RPS8, ZNF467, CLEC4E, POU2F2, RBP7, LRRC25, TNFSF10, ASGR1, METTL9, TKT, CSTA, TALDO1, S100A12, HMGB2, SAP30, CLEC7A, S100A4, NACA, FLT3, HCST, COTL1, ISG20, MYO1F, LRRK2, LCP1, VMP1, G0S2, SCGB3A1, LST1, PSMB10, CHD1, MXD1, RNF141, AGTRAP, IL1R2, LILRA5, MEF2C, FGL2, PSTPIP1, NCF1, CASP4, TLN1, MTSS1, RPS11, AOAH, RPL18, CPVL, MYO1G, MPEG1, SERPINB1, CD48, FPR1, CD300E, PRELID1, SPTLC2, PLAC8, SFTPC, RPL35A, ADGRE2, PGLS, RNF144B, ADAMTS2, SERP1, CFP, CHST15, ASGR2, RHOG, FES, CD1D, CORO1A, RPS7, CDA, WAS, CCDC69, PHC2, CSF3R, DDIT4, FGR, CNPY3, STK17B, NAIP, PLEK, RPL13, GMFG, SRGN, RILPL2, GPSM3, LAMTOR4, ARRB2, RCSD1, SELL, PLP2, HCLS1, ADM, TNFSF13B, THBS1, RGS21, STAT1, DAZAP2, PRKCB, NUP214, CD93, LTB4R, IL10RA, SMAP2, PCBP1, GAPDH, CST3, NAMPT, RPL19, DUSP11, BCL3, LYZ, PREX1, NLRP3, ARHGDIB, CPPED1, LIMD2, GIMAP7, AIF1, S100A9, TSEN34, PTPRE, GIMAP4, S100A8, ITGA4

Column: 41467_2023_37425_MOESM8_ESM.xlsx-Markers1-1ortholog_sameGeneName-CD163_MRC1
Caption: one-to-one orthologs and shared the same gene name between GRCh38 and Mmul10 (Supplementary Data **6**)  Supplementary Data 6
Genes (161): PRDX1, SERPINE1, ALOX5AP, IFI6, FN1, DNASE2B, NUDT5, APP, MYDGF, CHIT1, ACTN1, FAM89A, DDRGK1, CHI3L1, RAB13, PSMA7, CAMP, FDX1, DST, ITPK1, CD81, PLAC8, TECR, MRC1, CD101, C1QBP, APOC4, CLIC4, GRN, ADAMDEC1, OTUD1, MTHFD1L, PROS1, PDCD4, CD300LF, LRPAP1, MARCO, PRKAR2B, SMC6, UBB, TMEM121, HMOX2, HEXB, TMEM150B, LRRFIP2, ABHD5, VAPA, LGALS3, RTN3, IRS2, EIF4A2, APOC1, ARHGEF28, PECAM1, ATOX1, PFDN2, MPC2, ITGA6, LYAR, MPHOSPH6, COLEC12, IGSF8, CLEC4A, DBNDD2, CTSA, PDLIM1, ANXA4, M6PR, TXNDC17, RBP4, ACER3, VWA8, CLEC12A, FUOM, TP53I13, MCM7, TREM1, AGTRAP, CD63, ECHDC1, LSM6, CD68, NRIP1, PHLDA3, SPNS1, PLA2G15, CDH1, ASAH1, SLC7A7, BHLHE41, APIP, GPX4, NRP2, RTN4, VEGFB, MCEMP1, UPF3A, DNASE2, CCL15, LTA4H, TCEAL8, CDA, AKAP9, GALNT12, QSOX1, FHL1, CITED2, SLAMF9, MOCOS, IL17D, CD163, CACNB4, NOP10, ENO3, GDF15, ATP6V1F, EML4, CYP27A1, ABCG1, FABP4, MGST1, LTB4R, FFAR4, CMAS, GMCL1, AGPAT2, FAM107B, OLR1, CHCHD6, CRIP1, JUN, VAMP8, MGST3, CD36, GCA, PSMA6, KCNA3, PTGDS, DYNLL1, PRAP1, ETHE1, PPARG, AP2S1, TRMT112, CLEC4E, SDC2, SGMS1, RMDN3, NCEH1, SLC1A5, MRPS15, LIMCH1, PSMB5, LRP1, GCNT1, SHTN1, ADI1, TRPV2, RAB11FIP1, VPS29, SLC6A6

Column: 41467_2023_37425_MOESM8_ESM.xlsx-Markers1-1ortholog_sameGeneName-CD163_MRC1_TREM2
Caption: one-to-one orthologs and shared the same gene name between GRCh38 and Mmul10 (Supplementary Data **6**)  Supplementary Data 6
Genes (91): NRARP, ECM1, PKIB, RBPJ, PLAU, CCNI, TUBA1A, PRMT9, FOSB, NUCKS1, CD83, PER1, NR4A2, ARID5B, HSPH1, C1QB, RARRES1, DPYSL2, HS3ST1, GSN, RGS10, TGFBR1, TSPAN33, STAB1, ALCAM, CLEC5A, UPK3A, FOLR2, ID2, FUCA1, CD1A, ATF3, IL7R, RB1, CSF1R, RGS1, CPM, HERPUD1, IFI30, ID3, GPX1, TCF4, AHR, DUSP2, C3, RNASET2, TBC1D4, GADD45B, CD74, NR4A1, GPR34, ABCA6, CREB5, IGSF6, SIK1, PDGFB, SWAP70, CTSH, MMP19, C1QC, SGK1, CD84, NR4A3, CD4, LTC4S, DAB2, SGPL1, ZNF331, PADI2, VSIG4, GPR65, SLCO2B1, DUSP1, GAS6, ITM2C, IL13RA1, LGMN, WIPF1, RGS2, SESN3, TREM2, IQGAP2, BLOC1S6, DNAJB1, EVI2A, CTSC, MT1X, GPNMB, HSPB1, NPC2, ARL5B

Column: 41467_2023_37425_MOESM8_ESM.xlsx-Markers1-1ortholog_sameGeneName-CD163_MRC1-
Caption: one-to-one orthologs and shared the same gene name between GRCh38 and Mmul10 (Supplementary Data **6**)  Supplementary Data 6
Genes (146): TNIP1, LAT2, NFKB1, ATP13A3, TLE3, IL1R1, INSIG1, MMP9, EHD1, PID1, TNFRSF1B, PLP2, PLBD1, WTAP, JAK1, RIN2, BTG1, IL1A, GAPDH, SERPINB1, JARID2, VCAN, CCL7, TLR4, EMP3, PSME1, CFP, MID1IP1, IRF2BP2, DUSP6, MALT1, PITPNA, HMOX1, TFPI2, ELL2, SLC2A3, UPP1, PTPN1, CSF3R, GUK1, MAP4K4, COTL1, AOAH, CLEC2B, S100A4, IFI27, GNG11, CTSL, ADGRE5, RILPL2, SYN1, LIMD2, ANTXR2, METRNL, ARF5, CCR1, MARCKSL1, KCTD12, NFKBIA, MN1, IL10RA, AHNAK, JUNB, AREG, MYADM, SUB1, BCL2L11, DENND4A, IDO1, S100A9, CEBPD, MARCKS, CORO1A, RPL37, LHFPL2, C5AR1, PTX3, RNASE6, ZFP36L1, CD52, PIM3, ATP2B1, ADAM8, ISG20, U2AF1, THBD, SLC16A3, PTPRE, SERPINB2, JAML, IL6R, FAU, CSTA, CIMAP1B, SPHK1, TGFBI, PPIF, SERPINB10, PTGS2, CD1C, IFNGR2, KDM6B, VEGFA, RALGDS, HIF1A, BACH1, CYBRD1, CREM, BCL2A1, PDE4B, EZR, IL1B, TIMP1, SPATA13, SATB1, S100A8, GLUL, RPS13, NDRG1, REEP5, EREG, STK17A, BCL3, NINJ1, MX2, RNASE4, NAMPT, OSM, SOD2, ADORA2B, VMP1, HCST, PSTPIP1, IL1RN, DDIT4, ARL4C, ARF6, CDKN1A, TBC1D9, PLEK, CALM3, RPL5, THBS1, ACSL1, SRGN, NRG1

Column: 41467_2023_37425_MOESM6_ESM.xlsx-BAL_4dpi_vs_-5dpi-Unnamed_0
Caption: Differential expression analysis of **4**  Supplementary Data 4
Genes (727): SDC3, PHLDA3, IFI27, GPCPD1, MPEG1, IFI30, UNC93B1, ACAD10, PXMP4, AZU1, MPP1, PDCD4, CCNL1, DUSP2, ZFYVE16, TMEM97, CCL4L1, SHTN1, TBC1D2B, GLMP, ABCA2, MTHFD2, IL4I1, GAPDH, TMSB10, HSPA8, H1-0, TKT, GNG11, MIMS2, PNPLA7, AGTRAP, SLC25A37, NFAM1, SUPT4H1, PELI1, EML4, PLAC8, DNPEP, COX7B, PABPC1, CFLAR, APIP, EPSTI1, CSF3R, AKR7A2, TMEM121, RNF213, RIGI, C3, METTL9, PET100, ARL6IP4, ST8SIA4, TCF7L2, APMAP, RNF145, ITGA6, CD177, IRS2, FBXO9, PSMB2, RAB13, CCL5, CD37, CMTM1, PEBP1, ID2, PLS3, GCA, APOE, ADGRE1, FABP4, EIF2AK2, OAS1, LSM2, NADK, BCL3, SLFN5, FIG4, CDKN2B, BCL2A1, CD74, PPIC, CXCL3, CLIC4, GIMAP6, BATF, GPX4, ENO3, MARCKSL1, CLEC2B, SEPTIN11, CD63, IRF9, BLVRA, UBASH3B, PSMD11, TAF10, IRF8, HERC5, CD46, EXOSC5, MX2, FOSB, IFI27L2, NMI, RSAD2, GPR183, ANTKMT, CD300A, RPN1, PNPLA6, MRC1, IFIT5, KCNA3, MID1IP1, B2M, MEF2C, STX11, SMCO4, COMT, FN1, ENPP1, MYO6, NOP10, SH3BGRL, PLAUR, SGK1, RNF167, MARCO, APOBEC3D, SIGLEC1, ADIPOQ, FCGR2B, PYCARD, NDUFB4, CCL24, CCL18, TREM1, TPD52L2, THY1, ZNF483, SLC36A4, CCDC88A, LAT2, CUL5, PIM3, SVIL, PPDPF, GPR84, NME2, DUSP1, ZNFX1, PPARG, IFI6, FCN1, CRIP1, ACO1, GSAP, SAT1, A4GALT, H2AZ1, LY96, BNIP3L, FXYD5, CD164, NINJ1, IFNAR2, TIPE2, CD86, USP36, CD82, VDAC2, B3GNT5, CD52, SMIM29, SOD1, TGM2, CASP1, ZFP36, VWA8, CYP27A1, AHNAK, GIMAP7, CXCL16, DNASE2, ADA, EIF4A2, PSMB9, SOD2, TMEM59L, MSR1, ABHD2, MOCOS, CCND3, G0S2, JUN, CAST, ETHE1, HIPK1, IL1RN, CCL3, FOS, CYB5R3, GZMB, ZC3H13, SMPDL3A, TRMT112, CEP85, ARRB2, UQCC5, AIM2, TSPAN4, IGFLR1, PLXNB2, ARL5A, ECHDC1, CLEC12A, REEP3, PRDX5, YWHAH, TUBB2B, CKLF, PROS1, XAF1, IL1B, TIMP1, ADAP2, SOCS3, GPR65, RGCC, LBHD2, FIS1, PGK1, FGR, IDH2, TMBIM1, RASGEF1B, BCAP31, SPINT2, LY86, UBXN1, CCDC50, AIG1, ALOX5, VSIR, NFU1, HMOX1, CDC42EP3, DYNLT1, UBB, PPIA, ISG20, WDR13, PSME1, TMX4, CYBA, AP1S2, ERGIC2, SCN1B, HTRA1, HEXA, ITGB2, DUSP6, MRPS15, ABI3, COLEC12, GSTO1, MX1, NEIL2, FTL, SCIMP, CBR1, CDC42, DDX60, NDUFAB1, LCP2, ENSA, GPD1L, TMEM176B, PSMA5, CDA, CD163, AQP3, BLVRB, MCEMP1, LCN2, ZC3H10, CCR1, LTB, SEC61G, CPM, BBLN, HMOX2, GTF2H5, GPBAR1, MATN2, FLNA, CST3, IGF2R, CSF1R, PRKDC, NUDT5, SUB1, MICAL1, SNRPA1, MMD, PML, MT1E, SLC2A5, TLR4, EGR1, TAGLN2, CACNB4, COXFA4L3, PLAAT4, IFIT2, VMO1, PLEKHO1, RBX1, RASSF2, MYH9, TTLL10, TMEM123, TPM4, MRPS23, TNF, IFI44L, SELL, ITGB7, ISG15, SLC6A6, KPNB1, RAB24, SLC38A6, APOL2, CXCL10, RASSF4, FER1L6, HDDC2, CD274, NRP2, SCGB3A1, SLCO2B1, FGL2, CPVL, GIMAP4, OAS2, RNF13, CSRNP1, ITPK1, ARHGAP18, HSD17B14, SLC29A1, C1QC, FAM162A, KCNH7, SERPINB10, NAPA, RMDN3, ENO1, GALNT12, RGS1, LGMN, UBE2L6, DEGS1, ITGA5, MRPL42, MRPL53, LAIR1, PACSIN3, RHBDD2, TTC3, FCGR1A, REEP5, HSD17B11, ATOX1, HCST, CCNI, CDKN1A, LRPAP1, CLTC, SLAMF9, CCDC124, ZFP36L1, TUSC3, TRPV2, CTSH, LILRA5, ACP5, WIPF1, RGS10, OASL, NPL, IL10RA, IRF7, ESYT1, TSPAN3, TMEM91, CITED2, CD69, IGF1, H2BC12, M6PR, MSN, EEF1A1, TREM2, SH3BP5, SCGB1A1, EMP3, GSN, CHMP5, OTUD1, UPF3A, CKS1B, VDAC1, MPC2, SHISA5, ITPA, LRRFIP2, CD44, APEX1, TOMM40, DNMT1, STAT1, LRP1, DHRS1, PNPLA2, NIBAN1, DST, PARP14, DAZAP2, CTSB, H2AC6, CXXC5, ADAR, EEF1B2, LIMD2, APOL6, SLC25A3, SEMA4A, TUBA1A, SLC38A5, CREG1, DDRGK1, LCK, ADAMDEC1, APP, CIRSR, CYBRD1, ARHGEF28, PSMB10, UBE2L3, TMED3, PVRIG, TNFSF13B, HMGN3, FCER1G, NCF2, PMAIP1, CMPK2, STX12, DNASE2B, PLBD1, VCAN, SH3KBP1, TRAPPC2L, RETSAT, SERP1, GBP3, C1QBP, OLR1, NDUFV3, IGSF8, AKR1A1, CDH1, CTSD, MCM7, SEC11C, PSMC2, S100A8, LGALS3BP, ZDHHC3, ECM1, NPM1, MARCKS, SMC6, KLF6, C1QB, CD1D, PMP22, ALDH3B1, H2AJ, GPAM, PEX16, OSM, VAPA, TRIR, CARD19, TSC22D3, CD151, SCPEP1, COX4I1, ARF6, GLRX2, CIMAP1B, ACOT11, SON, ARL6, NECAP2, ABHD12, PEPD, MBP, HK3, PLA2G2D, AWAT2, PPM1J, TECR, APOBEC3A, LSP1, ICAM1, CD9, PHLDA2, PTGDS, PFN1, TNFAIP3, LTA4H, PABPC4, ERO1A, HINT2, MAFB, FUCA1, POLD2, CFP, BTG1, SAMD9L, ECHS1, SSH3, DHRS7, SLC1A5, LILRB4, RNF103, SP110, DNAJC25, BHLHE40, PSAP, ICAM3, SAMHD1, PZP, KCTD12, IPO5, IFNGR2, FARP1, PM20D2, PARVB, TLN1, MT2A, SLC19A2, UCP2, HCK, EIF3L, PPP2R1A, PPP1R15A, IDO1, APOC2, RNF130, HERC6, DHX58, MZT2B, PLD3, NSA2, PSME2, RBFA, BAX, SNRPG, EEF2, ERGIC1, IER3, GLIPR2, YBX1, VPS13C, IMPDH2, TFEC, CHCHD2, APOBEC3H, TCN2, FFAR4, SP100, NUDT16, HIF1A, RAB8A, DSE, BRI3, SPATS2L, MGMT, BST2, SWAP70, AXL, CORO1A, CSTB, CD101, FPR3, CAMP, IFIT1, HYCC1, MGLL, SRGN, IFIT3, CEACAM5, POLR2E, ANXA5, ECI1, FYB1, SNRPC, CYBB, ALOX5AP, MINK1, H2AC20, CRYL1, ADH5, CHCHD6, NR1H3, LAMP1, FUOM, STMND1, NAPRT, S100A9, IFI35, CLEC4E, CFD, IL10, CALM3, PECAM1, OSGEP, CHIT1, LDLRAP1, IFI44, BRK1, GLRX, STXBP2, PTGER4, ATL3, CA9, IRF1, RTCB, SARS1, PAK1, ODAD3, LAMTOR1, VIM, SCD, NDUFA5, CHPT1, PDLIM1, RBP4, MLEC, HSPB1, PFAS, SIGLEC5, PSMA2, SERPING1, PCYOX1, HEATR1, ACAP2, ADA2, DBNDD2, MS4A6A, LIMCH1, GADD45B, FHL1, CTSS, RARRES1, AKAP9, PSMB8, PDLIM7, SLC44A2, MRPL41, TSPO, PHF11, IFI16, RNASE6, ATXN10, SCN2A, SPACA9, DDIT4, CXCL8, RETN, BEX4, SMYD2, QSOX1, LDHA, LSM6, ELOA, KLF10, DOK2, STMP1, PKIB, DSTN, CHI3L1, PLAAT3, CTSL, SLC25A6, NFKBIA, DHCR24, RCSD1, ID3, PTPRCAP, ITGAX, MYO1G, RGS2, WLS, TNFSF10, CCL2, JUNB, GPD1, NXPE3, MCL1, PTTG1IP, SCARB2, GAS7, MYDGF, OAS3, SLC2A3, MGST3, ABCG1, VSIG4
